Source: Rummagene, which extracts columns of genes from supplementary tables. Genes are given as human symbols even where the study used another organism, and not in the table's order.

Genes (31): ANGPT1, ACE2, KLB, RETN, RBP4, MAPK9, IL10, LEPR, MMP9, IL6, VEGFB, GIP, INS, AGER, REN, ANGPT2, PPARA, CXCL8, PPY, IFNG, ADIPOQ, IL1B, LEP, AGT, JDP2, GCG, PPARG, TNF, AMY2A, MAPK8, EDN1
Column: 13054_2024_4829_MOESM1_ESM.xlsx-Blad1-Unnamed_2

Paper: PMC10905916
